Paper: PMC3589490 (part 1 of 2)
Source: Rummagene, which extracts columns of genes from supplementary tables. Genes are given as human symbols even where the study used another organism, and not in the table's order.

Column: pone.0057886.s008.xlsx-Unmethylated_CpG_27K-Symbol
Caption: hypomethylated in ccRCC in Illumina Infinium Human Methylation 27K and 450K, respectively (Figure 4, **Table S6**)  Complete list of statistically significant differentially hypermethylated and hypomethylated CpG sites (FDR-adjusted p-value (BH) <0.05, FC ≥2) in ccRCC as compared with adjacent non-tumour tissues in US population (TCGA series) using Illumina Infinium HumanMethylation 27K and 450K BeadChip assays. (XLSX)  Click here for additional data file
Genes (736): LGALS2 SMCO4 CD5 ECE1 TIGIT KRT6C PDE6C FCN2 CUEDC1 SP140 GPR15LG KPNA1 OR1G1 PTX3 CLDN17 HAVCR2 MRGPRX3 C19orf33 FCGR3A CEACAM3 FAM167B RUNX1 PRKG2 EDNRA BATF AGXT2 APOBEC3G RBP3 TMPRSS15 HNF4A LCE1D IL18 ATP6V1G3 UCN2 RHO FCRL2 NXF2 TLR4 HDHD5 LYZL2 LMAN1L HBE1 TJP3 OR10A4 TCIRG1 DDX4 LGALS9 ZSCAN31 VNN1 ADA TRPM8 TBX6 CD6 PGLYRP3 SPATC1 SAA4 DYRK4 TAS2R60 OLAH IL12RB2 MRGPRX2 BPI DEFB106A CHI3L1 GFAP C8orf34 TNFSF8 ITGAL RAB17 LILRA2 CEBPE IL19 SACK1F LRSAM1 HRC ATN1 MYH6 LILRA1 IRF7 CACNA1S MAGEB6 ZDHHC12 EVI2A NDUFS1 TNFRSF14 LRIT1 MARK2 CLEC4D WFDC6 TRIM15 OLFM4 SOCS3 FAM110A RDH5 LIF GP1BA SLC43A3 CARD14 PADI4 KYNU CCL3L1 CPA4 SRPX2 GAGE4 DNTT SPACA3 WFIKKN1 ASAH2 HECW1 ADGRG3 FAM107B SLC2A5 NOL3 RGS18 SOCS1 FSHB TMEM40 GPX5 DAPK3 DCANP1 C3orf22 LONRF2 SLC14A1 PHLDA1 IL18RAP ELANE HBG2 PTPN6 IL25 OR1A2 SIPA1 BPIFA3 NEUROD6 PKMYT1 SERPINB5 EVI2B XAF1 GIMAP2 CFB MX2 CYB561 GUCA1A RNF4 S100A3 STC2 MBL2 AP1G2 TRPV3 CAD KLK3 SERPINA12 TJP2 LCE1C NNMT GZMA PLEK SNAPC2 RPA3 TSR1 CYP2E1 KRTDAP SLCO2B1 LSP1 LIME1 NT5C2 LTC4S MS4A12 UNC13D FBXO6 SOAT2 FCN1 VPREB1 PDCD1LG2 SPAG5 LENG9 C20orf141 MSN GRAP2 KLK5 OAS2 CFHR1 CX3CR1 SAA2 TRIM63 WFDC11 TAGAP UNC93A SOD3 NLRP10 GIPC2 CCL15 LCE1B CAV1 FCGR2B ZNF683 DCD HSPB8 NR1H4 LAX1 WFDC13 APOL1 VSTM1 DENND2D FAM91A1 TWF2 TCN1 WDR64 SLA GLRX SLC25A11 PTPN22 BDKRB1 TMEM171 FCRL4 GABRA6 EDARADD KRTAP13-4 ARHGAP25 PAQR4 CYP1A2 CDH6 CCRL2 GPR61 SH3BGRL3 HCAR2 ZNF22 ARHGAP4 OSM CDK14 PCDH12 B3GNT3 KRT16 ZBTB32 PDLIM2 COL9A1 CD14 CYP3A5 ITIH3 EBI3 JAML FOXI1 CYP11A1 TAP1 CASP8 SCN7A SPMIP8 PAG1 CDH18 RAB33A CCR8 LYST DEFB118 SAA1 CHI3L2 RRAD CNR2 HLA-DRA CYP2F1 KRTAP6-2 LRRC15 CHRNG SLPI WASHC5 CCN5 CFLAR GUCY2D KRTAP20-2 ISG20 PRSS1 AKT3 LCP1 LBP IFNL3 FCRL3 CD200R1 PATE1 GBP1 REG1A WFDC10B CXCL8 KSR1 PKN3 VILL CES5A MS4A1 HSD17B14 CACNG3 TNFSF10 TNXB LAIR2 P2RY14 C1S KLK10 CACNG5 CHID1 CIMAP1D CCND1 PIPOX CIROZ IL17RE EVL S100A10 PAX4 LCE2C GPR55 INS CSRP3 DEFB105A TRAF1 AGR2 OAS1 CES1 SEMG1 ADGRG5 KRTAP13-3 TREML2 SPRR1B CFHR4 CCL4L2 SLC24A2 CD1B BPIFB3 SLC26A4 GSTA3 ACSBG1 SLC2A3 SLC6A18 APOBEC1 SLC30A8 OR12D2 MIEF2 FGG CNTNAP4 ITK PYY APOBEC3C CXCR5 ADGRG7 CTDP1 MUC3B LAT2 PGK2 MFAP5 TSLP KRTAP8-1 FSHR SIGLEC7 GPR82 ZNF532 CFAP107 ACTG1 GLYCTK IL21 IL2RB BHMT SIRT6 RCHY1 MASP1 TRAF3IP3 CD1D CP H6PD IFITM1 SLC5A10 SP100 CD28 LCE2D SGCA SYN3 LINGO2 MRGPRX4 TAS2R16 C5AR1 TAS2R1 AGXT ITPRIP ADAM7 HLA-DPA1 NAT8 FCMR MNDA CLEC2D IFFO1 IGSF6 SGCZ HSD17B13 SERPINB12 MVP APOBEC3B CNGA2 SLC29A4 SYNC DGKA PLA2G2A BLK LY9 BRDT KLK2 CTSZ CREB3L3 H2BC12L ABCC1 GPRC5D CSMD1 CASQ2 ABCA3 DUSP1 SEMG2 FGR VAMP5 FGD2 NDUFS5 KRTAP11-1 RUNX3 IQCF2 IL7R SLCO4A1 BFSP2 PPM1M KRTAP13-1 ALPL EFCAB3 MADD TLR9 POLG2 KRTAP13-2 CPQ SERPINB7 STAT5A MKNK2 CD53 KRTAP26-1 CLPS SDS TRHR ATP4B GGT1 PCBP3 TMEM92 CLIC2 LAT PTH PHLDA2 KRT77 FETUB DLC1 AKR1C3 FCGBP PDXK CRYBB1 CLEC10A IFI35 DNAJC15 TSPO B3GNT8 SERPINB1 ABCC9 CST7 A4GALT MAPK13 SLC4A4 SLC28A1 DMBX1 DEFA5 CITED4 CGAS SPRR3 CD101 IL1B LGALS1 MAGEB1 MYOT ALAS1 TRIM40 LPXN COL17A1 CYP4F12 RIT1 FCGR1A TM4SF1 TEX101 SBF1 RD3 PDE4D SNX20 CCDC13 GPR132 UNC5CL C3 ABCC2 SFN DEFB126 LRG1 LYZL4 DSCAML1 PHF3 DNASE1L3 PLD4 RIN1 GNA15 RAB24 AKR7L ADGRE3 PLSCR4 HSD3B1 TMC8 BCL10 LRRN4 SELPLG MIEN1 SPTA1 CCL4 DIPK2B F3 CIITA NME3 PRSS55 DPP6 GHDC PRG2 PARVG GUCA2B CCL3L3 SPARC CFHR5 DAND5 SLC5A12 IL21R STIM1 GBP3 MPG TNFSF13B HBB TRPM2 TRIM48 ALPK2 ADAMTS13 RNASE2 SPRR1A ACTRT1 C1RL ALOX5AP CMTM3 EGFL7 MYOZ3 GBP4 CATSPER1 SIRPB1 UBD C4orf17 MS4A7 BST2 APOL6 CLEC2B KRTAP20-1 CFHR2 KRT6A TMEM44 CCL2 UBL4A SLC25A22 CD4 PSMB8 ABCG1 GCSAML CBY2 CCL8 MARCO TSPAN32 LALBA ZGPAT RFFL MMP26 CRHR1 ALDH2 BTNL8 NAGS CUZD1 PTPRD TFF2 IFI16 CAVIN3 ATP4A SERPINB4 FCGR3B PNOC CD2 DEFA1 GP2 EMP1 SEMA3B CFP PRF1 BFSP1 FCGR2A RNASE3 CTLA4 CFH GZMB ARHGEF4 MSR1 FOLR3 GPR62 PCOLCE CORO7 DEFB103A BTNL2 MAGEA11 SPAG11B LILRA4 VNN2 CDH12 IFNGR2 MS4A4A ADSS1 FCRL1 ZNF280A KRTAP15-1 RABGEF1 CDK18 PLAC8 PUM3 EPPIN SKAP1 BIN2 CLEC3A GRIK2 DOK2 LILRB2 AFF3 RGPD5 SLAMF8 SASH3 NLRC5 MPO GIT1 SLC13A1 CD84 SSBP4 SPATA3 KRT1 TMEM79 LCE5A AHSP EXOG STAP1 NOD2 SLAMF7 APOBEC3A PMEPA1 CCR6 NINJ1 FEM1C DUSP5 LCE4A TM4SF19 HLA-DMA ASGR2 LCE1F CD96 OR7A5 PSTPIP1 LACRT SYDE1 RASAL1 SPRR2A NFAT5 GREB1 AIM2 SPAG4 LCE2A ITIH4 TBATA HSF4 THOC6 AQP9 PCED1B GCSAM CEACAM4 CORO2B ITIH6 GZMH CA9 GAS2 CNGA3 SPRR2D LTA KCNK17 CCR1 RGS1 SPINK5 REG3A CHRNA6 ALDOC GLIS1 LCP2 CRYAB ITGAX MS4A3 SFT2D3 SPATA12 RNF220 MCHR1 ENPP3 RIPK3 ATP2B3 IL37 DEPP1 GK2 CD37 CD163 PI3 LPAR3 TNFSF4 OR2W1 NEK6 PNMT PANK4 IL36G SRI CD33 CHRNB1 DCLK1 SEMA6B MYL5 SEC14L3 S1PR4 TMOD3 ARHGEF2 CCT6A CTSG KCNAB2 LCK CD300LB MAPK4 KRT17

Column: pone.0057886.s008.xlsx-Methylated_CpG_27K-Symbol
Genes (712): CHRM1 ANKRD2 LSAMP SNX9 L2HGDH SNAP91 SRD5A2 HCN4 LIM2 PIWIL2 VAMP8 MMP2 DAW1 CA8 PCDHGB4 ATP10A ACOT4 TLX3 SMPD3 ONECUT2 TBC1D1 PRKCH ZNF415 ALX4 CAPS SNRPN TOB1 COL14A1 TNS1 KCNC1 PSEN2 JPH3 NMBR FAM3B SORBS2 SLC9A3 ATP1A1 KCNA6 SLIT2 PCDH8 SLC6A7 CPD BEX1 CLDN19 ISL1 H4C12 SNTB1 HS3ST3B1 WNK3 ZNF205 CD47 AMBP ACSBG2 SYDE1 PRRT1 IGSF11 MAPK8 SLC2A14 PXDN CLCNKB PRSS8 SMAP1 PROM2 GSC2 COL5A2 SYN2 AEN RELB HHIP PYGM CDK2 MISP CDH9 GRM6 PCDHB2 GABRA3 IRF4 CDH13 RAB37 FAXDC2 ZNF354C TP73 ANOS1 CCN6 ACOT2 SCN3B CRB3 FST PTF1A WNT3A TSPAN8 FOXN1 KCNQ1 LARP1 WT1 LRRTM1 RIPOR2 MPP7 LEP XAGE2 PLTP CADPS SECTM1 MFSD1 POU3F1 LACTB ZNF540 NUCLEOLIN HOXD12 VGLL2 HOXB3 RGN TWIST1 GRM1 SLC18A3 PCDHB15 EDNRB PHYHD1 H4C6 DGKE SLC5A7 FXYD3 DSC3 POU4F1 ITGB6 KANK4 IRX2 CPLX2 SFRP1 PRKAR1B NR6A1 CHRNA10 OGG1 POU4F3 MANSC1 ZFP41 FXYD4 GRIK3 FGFBP1 POU4F2 PPM1F INPP5J MTSS1 XRCC3 CDH8 FOXP2 EPHX4 KLK10 NEUROG3 FERD3L DLX5 UPK1B TDRD5 ZSCAN1 SRARP HBQ1 BCOR SFRP2 TIAM2 UQCRH PODN PENK CRMP1 ADRA1D TACR3 DYRK3 SOX17 NUMA1 SLC8A2 MAFB NPTX2 NAALAD2 GATA4 SYT5 TMEM109 KCNK17 FSD1 ZDHHC21 CARTPT NELL1 PEX5L ZNF285 HTR4 TBC1D5 LDHD COL5A1 ELOVL4 TMEM45B ASCL1 H1-1 SLC30A3 HTR2C EXOC3L2 CEL DEFB1 PKDREJ GJD2 SLC27A6 COX7A1 ATP6V0C MAGEA9 SHROOM3 PCDHAC1 MUC15 RBBP7 TMEM74 DNAI2 CD59 NCAM2 GDNF PHOX2A SLC15A2 DIO3 CD164L2 DOCK2 MDFI ZNF875 KDELR2 MAMDC2 RPRM GPC2 MLNR GREM1 HTR1E CSGALNACT1 ZNF577 TMEM176A VWC2 SPATA25 CLXN DOCK1 CNTNAP2 GPR12 C14orf132 VASH1 FAP HOXD10 ZNF385D GRM7 IL17RC MLPH SLC13A5 TPTE KCNH7 TCERG1L ESRP1 SULT4A1 SYT2 H3C6 PDE9A SYT10 HS3ST3A1 PRELP OPRM1 RPL31 ANGPTL1 CTNND2 CDIPT FBN2 TRIM2 C1orf116 CSMD2 HBA2 LAD1 FBXW10 DPM2 INA MSX1 HSPB6 RIMS3 SCRT1 CLDN8 CBLC NECTIN4 ADAMTS19 BOLL CD226 CHRD NTRK3 LRRC75A TFAP2E PABPC5 DNAH5 H1-0 CCDC22 CCL16 C1QTNF7 THBS4 KCNAB3 UCHL1 KCNG1 IL20RA FOXD3 NCOR2 ASIC3 KCNA4 EHF SPAG6 AK1 GET1 GPR26 CRB1 FGF4 LDB3 RNF43 MLF1 DMRT3 GAS7 SOX14 CTNNA2 BSCL2 PRRX2 ADAMTS18 SLC12A5 ANGPTL2 NPY LPL HTR3D BMP7 SLC7A10 FBXO39 PDE4C GABBR2 TINCR MTNR1B ALDH1A3 TBX5 DTL VPREB3 RIMS4 KRT10 SLC44A2 ZNF454 GRIK1 PRLHR PIGZ TBXT KCNA5 UGDH SOX1 UNC80 HTR7 PSPN C11orf52 AGRP PKMYT1 HS3ST2 BICRAL GINS2 CDX2 CYYR1 EPHA5 HENMT1 RASGRF2 PHKG1 RBP4 SCNM1 OTOP3 LCT EPB41L1 RXRG GPM6B RBBP8NL PDLIM4 GPR31 ABHD14A TRIM58 SSTR4 EPHA3 CLDN16 RGS7 OPRK1 MAMDC4 SST FOXF1 ZNF710 PRSS3 ATP2B2 CSRNP1 MKX FGF19 LRRC4 REEP1 LCN12 VSX1 EPCAM SEMA3B LYPD3 TRIP10 AMT CELF3 KHDRBS2 LYPD5 PTH1R INCA1 EYA4 DISP1 COL1A2 FZD10 KCNN2 NPBWR2 FBXL22 GLRA1 BDNF NETO1 TMEM25 TMEM61 LGALSL FGF10 GALR1 ZNF177 ALDOB SOX11 LRFN5 CDK3 ADRA2C ZNF154 MORF4L1 SCNN1A ASCL2 NFKBIB MAB21L3 SLC6A1 GRIP1 VENTX JAKMIP1 ABCA4 RUNX3 PAX3 DRD5 IZUMO2 SMARCA1 EDN3 MMP14 KCNA1 HAND1 MATK KCNJ1 BCAN PTGDR MYOD1 GABRA2 C1QTNF6 FOXD2 PAPSS2 EPO CILP2 GABRG2 KCTD8 KRTAP17-1 SPMIP5 SGCD NFASC HCN1 ZNF560 MTURN PAX7 FBXO2 MCF2 ANK3 RALBP1 DES HRG P2RY6 ZNF236 SLC7A3 LAMB2 MUC1 SSTR5 IL17RE PLXNB1 SLC35B3 CCL28 SLC34A2 SLC44A4 PTPRZ1 ST8SIA2 CADM3 CX3CL1 TNFRSF13C CD9 FBXO17 HTR2B NEFM DPYSL4 DNAI1 ZKSCAN7 SREK1 SMPX PLD5 GPR25 CDO1 CACNA1A NKX6-2 FLT4 TSPYL5 SGSH CYFIP2 CRISPLD1 DAB1 KCNJ15 WFIKKN2 RFX6 FLRT1 LAMA2 RIC3 GATA5 CKMT2 KDR SERPINA5 SLC25A15 PRKCB GRB7 CIAO1 RASGRF1 HDAC11 GDF5 H4C11 DRD2 AOC2 PCDHGA12 INPP4A EMILIN2 ZNF558 IGSF21 SLC12A3 NDP ACTA1 FKBP1B CNNM1 HSD17B1 PRAC1 PRDM16 WRAP73 NEFH LIN28A DLK1 ADAMTS14 CDH1 ALKAL1 IRX4 ATP8A2 PER3 PYGO1 UTF1 BSND CALCA CFAP100 STXBP2 TLE6 GPD1 CATSPERT PDPN AQP2 VWA7 FGF12 PITX3 ACTL6B CA3 ZNF300 CDKN2B EFNB3 BNC1 FRK ZFP42 CTSA ZIC1 ESR1 TRPM3 ZFP28 LMTK1 ZDHHC11 PRX FLT3 NNAT FBLN5 KCNJ6 ADCYAP1 TAFA4 BARHL2 ZNF677 CIMAP2 FAM163A CHFR MGP SALL3 FOXB1 NOTCH3 CYP3A43 HIPK3 MC4R TRPM1 LRRC17 KDF1 ZNF222 C7orf33 PCSK1 GALNT5 CDKN2A GPR78 CCDC181 OR2L13 CAV3 RAB25 FEZ1 TBX20 EGF LIMS2 CAMK2A CLCNKA SPDYA ARMCX4 SEC31B CBX4 PAQR5 SLC6A2 CACNB2 DNAH3 ZNF135 CNTN6 FOXE3 CAB39L LHCGR PRUNE2 GPR83 ALDH3A1 CHAC1 PDE4B CHODL RAPSN DEPP1 NR0B2 ALOX12 VIPR2 ZNF549 MT1E SCUBE3 HCN2 HOXB6 GGT6 CSDC2 SLMAP EFNA3 KLF14 SIX6 CHRNA3 TACSTD2 MACROH2A1 GBX2 CTIF CRYBA2 CNKSR2 SDR16C5 STS UBTD1 KLHL21 FOXL1 MTHFD2 PPP1R36 WNT2 MSX2 PAK6 SSC4D EFEMP1 NEIL1 AMHR2 TM6SF1 PDE4A SAXO1 CNIH3 SOX8 GNMT LTBP3 ADRB3 FLRT2 ZNF471 RAB36 FAM78A PCDHGB7 NLGN3 ZAR1 SLITRK1 SCG3 CELSR3 ASIC4 HHEX CPEB4 TNFRSF10C TIRAP TMEM147 HBA1 ADRB1 SLC25A18 ZNF667 CRABP1 LOXL1 CRISP2 ATP6V0A4 DKK1 RIPOR1 LRRC3 CTCFL GNAS NOVA2 GPR6 KRT72 IPO5 TRIM74 PPP1R16A CCDC60 GRM2 NEUROG1

Column: pone.0057886.s008.xlsx-Unmethylated_CpG_450K-Symbol
Genes (579): CTLA4 LALBA A4GALT CGAS AKT3 LCE5A CAVIN3 PDE4D IL12RB2 APOL6 HSPB8 ATP6V1G3 FPR1 IL18 ITIH2 TRPM2 NOD2 NLRP10 HBE1 XYLB LSP1 BPIFA3 BPI GLRX CD33 TRIM40 CRHR1 HAVCR2 CST7 CORO7 AHSP KRTAP15-1 CD101 MYH6 DLC1 RNASE3 FGG SPARC DYRK4 CCR1 TAP1 PADI4 PKMYT1 IL18RAP F3 PCBP3 CBY2 WASHC5 CD1D ZNF22 SPMIP8 SAA1 ITK KRTAP20-1 SERPINA12 APOL1 SPRR1B LCP2 DAPK3 ZNF683 CCT6A FATE1 LIF ATP4B SLC6A18 ISG20 GATM UCN2 HLA-DMA LAPTM5 MBL2 SLC4A4 FCRL3 LYST GSG1 ADA SLAMF6 EVI2A DEPP1 ADGRG5 EPPIN KRT1 MAPK4 KCTD4 ZNF532 CRYBB1 IL19 PDCD1LG2 AQP9 CFHR5 CFH PTTG1 SLC6A7 LCE1D TSLP P2RY14 IFITM1 IQCF2 F8 OSGEP S100A3 NLRC5 SRPX2 NNMT SMCO4 BHMT GBP3 SULT2B1 SPTA1 RCAN2 PSMB8 HLA-DPB1 LAT GIT1 ARHGAP30 IGF1 BDKRB1 OR51E2 CD28 TNFSF8 TBATA LRSAM1 MPO TCIRG1 SLC25A11 RNASE2 CNGA3 GABRA6 SERPINB1 VILL KRTDAP TAS2R16 OAS1 SIRT6 ATP4A CASP8 C20orf141 KRTAP8-1 SLC28A1 CD2 SPRR2A CARD14 DNTT PRSS55 CD300E GALNTL5 PDXK FSHR CYP1A2 ANK1 LRIT1 CPQ PSTPIP1 CITED4 CFHR4 SLC26A3 NT5C2 IL17RE CXCL10 BRDT PTPN22 TJP2 IL2RA PPM1M TNMD ABCA3 ATP11C CLEC3A INS SLC5A12 CMTM3 CORO2B GRAP2 NINJ1 SACK1F CFLAR GIPC2 SAA4 VNN2 KRTAP11-1 CLDN17 NR1H4 XAF1 EDNRA TFR2 AFF3 ADGRE2 CP FCGR3A LRRC15 CNTNAP4 LTC4S MPIG6B CA9 CDH12 CREB3L3 EVI2B TDRD9 KLK10 ARHGEF4 VAMP5 CACNA1S IFFO1 CLEC10A HSD17B13 CES5A C12orf43 CCN5 SDS FCAR BCL10 CEACAM3 CDH18 CLIC2 CCL15 LPP TRIM15 IFI16 CATSPER1 SCN7A CHI3L2 RIN1 LBP GRIK2 DYRK2 PLEK C5AR1 PUM3 CD84 ITIH6 FCRL4 SOCS1 LENG9 EMP1 LACRT CLEC4D PBOV1 CD6 TFF2 VSTM1 HLA-DRA SLC30A8 CUEDC1 ABCC2 SLC5A10 SLAMF8 OR7A5 CFHR2 SLC17A1 LILRB2 ACSBG1 ASPSCR1 RD3 LCE2D APOBEC3C LCE2A AURKB BLK PAX4 CTDP1 FOLR3 PIPOX IGSF6 HBB CDK14 SEMA3B LILRA1 CD37 NAT8 S100A10 KRTAP21-1 SOAT2 FBXO6 FAM78A SLC25A22 STIM1 PGLYRP3 PARVG ENPP3 NCKAP1L TREML2 CUZD1 ARHGAP25 SLCO4A1 CASP1 PHF3 POLG2 SIPA1 WFDC13 TMEM44 DOK2 GPR132 TNFSF13B THOC6 RASAL1 AP1G2 SPATA12 IL7R TSPO CACNB1 PHLDA2 JAML CASQ2 ADGRE3 LILRA4 IL21 FAM107B CYB561 UNC93A ALPK2 STAT5A CACNG5 LIMK1 MAGEB6 VPREB1 GCSAML MMP26 TAS2R38 MS4A3 CD22 MVP CIITA KSR1 GPX5 GCSAM UNC13D S100A8 CDK18 GP1BA CLEC2B CYP4B1 C4orf17 SEMG1 LCP1 SPACA3 SEMA6B C19orf33 RIMBP2 MC1R SNAPC2 IL1B FETUB RAB17 PRKG2 TRAF1 MUC3B SLPI FCGBP TM4SF19 SOD3 ATN1 CLEC7A SASH3 ZNF438 SOCS3 ARHGEF2 HSD3B1 LGALS2 SLC26A4 HMOX1 ACTRT1 H1-3 RPS8 CD53 TMC8 CSRP3 TWF2 TNFSF9 COL17A1 WFIKKN1 LPXN SLC2A3 SLC13A1 MARCO BFSP2 GLIS1 LAT2 BST2 AGXT2 TAS2R1 UBD MKNK2 ZSCAN31 C8orf34 LIME1 FAM3C CPM TAGAP RNF220 GPR82 SEMG2 DIPK2B PCDH12 PRG2 C1S IFNGR2 TM4SF1 SLC5A7 KRTAP26-1 WFDC6 NOL3 CCND1 H3C12 SERPINB12 KRTAP13-3 CYP2F1 LONRF2 CSNK1A1L LGALS1 KLRG1 GFAP DNAJC15 B3GNT8 PLSCR4 ALDH2 CYP3A5 CFHR1 ARHGDIA CD244 WFDC11 CD200R1 SAA2 BATF EDARADD GIMAP2 CLRN3 KLK2 TLR4 KLK11 SIGLEC7 C3AR1 SYDE1 FAM110A C3 SFT2D3 SYNC PDLIM2 AGR2 GUCA1A SLA CRYGB PATE1 CLPS CUBN PAG1 MASP1 GBP4 APOBEC1 SYN3 FCN1 CPA4 RUNX3 FAM91A1 CAV1 CXCL8 KRTAP13-1 TJP3 ABCG1 ASGR2 CYP2J2 SRI FEM1C NME3 SPRR3 RAB24 LGALS12 CYP11A1 TIGIT CD1B SPRR1A MS4A7 RDH5 GZMH BTNL2 DCLK1 VNN1 ITGAX EIF4E PTX3 CX3CR1 CCL8 TRIO GSTA3 CD300LB TMEM92 CTSZ GZMB TRHR SPAG4 DENND2D CCR6 ZIM2 LRG1 KLK3 ABCC9 PNMA5 SH2B3 FCRL1 TBX6 PAQR4 TREM1 SLC2A5 OR1A2 NFAT5 ITPRIP IFNL3 DUSP1 CLCN1 KPNA1 PANK4 TNFRSF9 EBI3 WFDC10B SNX20 KRT6C SPAG5 HLA-DPA1 FTHL17 SIRPB1 CIROZ CNGA2 MB REG3A SLAMF7 CD14 TCN1 SPATA3 HECW1 LAIR2 FCGR3B DCANP1 BPIFB3 SLC36A2 PPP1R3A FKBP8 WFDC12 TRIM38 PIGX RGS1 GAS2 PCYT1B PNOC CHRNA6 RIT1 MAGEC3 SP100 PCED1B MYOT MS4A1 ASAH2 DMBX1 RRM2 CEACAM4 SPINK5 STEAP3 CXCR5 EVL CD96 TSPAN32 FCMR CDH6 PGK2 IL21R ADGRA1 IFI35 GYPC LDLR ADGRG7 LY9 CLEC2D IL25 ZC3H11A DCD PLAC8 DEFB126 GP2 RUNX1 REG1A PI3

Column: pone.0057886.s008.xlsx-Methylated_CpG_450K-Symbol
Genes (444): ARHGAP32 ATP10A ANKRD2 GDF5 NAV1 CNTNAP2 NF1 SECTM1 RXRG KCNN2 FGF10 ART4 RAPSN LTBP3 CACNB2 KCNA1 MUC1 WASF3 FST NETO1 MACROH2A1 RIPOR2 NAP1L3 LHX1 LHCGR LAMB2 MANSC1 CFAP45 SCNN1A TMEM74 NEFH VIPR2 HTR3D NKX6-2 NLGN3 EPB41L1 SCRN1 EFNA3 P2RY6 CNKSR2 SHROOM3 HRG ALDH3A1 FAM78A GSX1 KCNK17 PPP1R36 WFIKKN2 CKMT2 LPIN2 PENK TRIM58 FBLN5 GALNT5 DNAH5 GSTM3 OPRK1 PCSK1 FOXL1 ZFP42 EDNRB CDH9 HIPK3 ZNF560 CD164L2 KCNAB3 HOXB6 GINS2 PRAC1 ZNF577 C1QTNF6 CCDC8 CLDN14 TBC1D1 CEBPA PTGDR DKK1 HCK SPDYA ATP2B2 MSX1 HS3ST3A1 PIGZ INPP5J MPPED2 SLC6A1 PITX3 UGDH AQP2 CLCNKB ZDHHC11 CLDN8 CAB39L CALCA S100A5 MCF2 MAMDC2 DOCK1 TP73 PCDHGB4 PHACTR2 SOX11 SLC12A3 ESRP1 MFSD1 CSRNP1 KLHL3 KCNG1 GALNT17 OLFM2 POU4F3 UCN3 FOXE3 PLD5 TBC1D5 CCN6 CHAC1 SFRP2 H1-0 KLHL13 FBXW10 ACSBG2 KLK10 OTOP1 GDNF LCN12 VAMP8 TNFRSF10C CCDC181 ADAMTS18 SLC34A2 MTNR1B IRX4 ZIC1 FAXDC2 CA8 GPR6 PTH1R CRB1 TMEM25 PCDHAC1 PAX7 SCRT1 GPR83 GATA4 KCTD8 IL17RC TMPRSS3 NEFM SYNE2 TRIM2 CD47 PRX ZNF300 NEUROG3 CA3 ANGPTL1 PCDH8 NR0B2 KDELR2 CTIF RAB25 KCNA4 PCDHB15 SLC25A18 SERPINA5 ZNF154 NEUROG1 GNG4 ASIC4 LIG4 POU3F4 TNS1 EDN3 GALR1 KLHL21 CRMP1 VWC2 NMBR RAB37 KHDRBS2 LARP1 SGSH CDIPT GSC2 SLC12A5 ANK2 MTURN SLC44A2 BCOR CHODL LDB2 MAPK8 PRSS3 CPLX2 MGP EXOC3L2 CEL ZNF205 GMEB2 PRLHR DPM2 SLC49A3 SST MYOD1 TSPAN8 FSD1 FLT4 TBXT CHRM1 ESR1 FBXO39 SCNM1 C6orf118 CD9 C7orf33 POU4F2 GPR31 DYRK3 MFF ADAMTS19 PRELP TSPYL5 ZNF236 SLC15A2 GRIK1 RNF43 LRFN4 SMPD3 IL20RA CYP3A43 UQCRH LIPH PROM2 FGFBP1 SLC44A4 ZNF558 PKDREJ LRRC2 CDH8 PLXNB1 FERD3L ELOVL4 CCDC22 ACTL6B TRPM1 CYFIP2 CBLC DGKE PRRT1 CTNND2 ANKRD45 TBX20 GNAS TLX3 TRPM3 SOCS2 PYGO1 ZNF471 SSTR4 LAMA2 C1orf116 CCL28 PCDHB2 GBX2 IL17RE CIART CLDN19 UPK1B GPR78 FXYD3 FOXP2 EPHA5 RUNX3 TACSTD2 CD59 SFRP1 HOXB3 PRUNE2 ZNF875 BNC1 SOX14 NUMA1 BSCL2 NCOR2 HMGCL CTCFL ATP1A1 ONECUT2 RASSF7 GGT6 PDPN KCNJ1 CDH13 DIO3 NECTIN4 LRRC17 SALL3 SNAP91 RGS7 HBQ1 SLC7A3 CSF2RB GRIN3A CRB3 LEP SNTB1 SYT10 DNAI2 LGALSL ZNF177 PABPC5 MTSS1 TLE6 PEX5L SLC13A5 NAALAD2 ZBTB46 NNAT TM6SF1 ALDOB H3C6 HTR2B ZAR1 PRICKLE3 CX3CL1 SEMA3B ANGPTL3 RBBP8NL MPP7 C1QTNF7 ATP8A2 PKMYT1 MAPK10 IPO5 TINCR NIPSNAP1 ABCA4 SLC8A2 TRPC6 OPRM1 NPY DDAH2 TBX5 PHYHD1 L2HGDH SSC4D ZNF667 INPP4A FGF4 INSM2 IRX2 FLRT2 NCAM2 SMARCA1 CACNA1A DES NDP SLC5A7 H2AC11 PER3 ASIC3 DISP1 DPYSL4 TRIP10 CLXN FBN2 LIM2 HDAC11 RALBP1 STXBP2 CATSPERT SNX9 CNNM1 TDRD5 TWIST1 GRIP1 CTSA ITGB6 GPR25 PDE4C FAM163A ALKAL1 ANK3 CARTPT RBP4 KCNA6 STS PDE7B KRT72 AMHR2 GPR12 FLT3 CNIH3 ZFP28 ZNF540 SMAP1 GPR26 ZNF354C MAMDC4 LCT CLDN16 FZR1 FBXL22 DNAI1 HOXC5 MUC15 ADRA1D TUBGCP2 ISL1 ST8SIA2 ZNF454 ZKSCAN7 DSC3 RBBP7 EPO ISYNA1 SLITRK1 KCNQ1 PDE4B ZDHHC21 MT1E H1-1 LRRTM1 SNRPN KCNE4 SORBS2 EHF BICRAL UTF1 HCN1 CNTN6 PRKCB SLC27A6 AMBP COMP ERBB2 ATP6V0A4 CRISPLD1 AGRP SIX6 HAND1 ANOS1 HSD17B1

Column: pone.0057886.s012.xls-Sheet1-Unnamed_1
Caption: runs in TCGA dataset resulting in 32 genes that were common to both analyses (**File S2**)  List of genes identified as associated with overall survival in both K2 (Czech Republic) and TCGA (US) datasets or TCGA dataset alone using SignS software. (XLS)  Click here for additional data file
Genes (18): JAM2 ADCY4 SOX17 MELK ARAP3 JAM3 TMEM204 TTK SNRK CCNA2 HJURP ADGRF5 CLEC1A UBE2T FAM110D PRC1 SPC24 SH2D3C

Column: pone.0057886.s012.xls-Sheet1-Unnamed_4
Genes (32): KIF20A CD34 NCAPG KIF23 CDC20 CDCA5 CDCA8 EFNB2 CKAP2L DLGAP5 S1PR1 TPX2 KIFC1 ASPM CEP55 TOP2A ESAM HMMR CYYR1 KIF14 UBE2C CDH5 CENPF BIRC5 PTTG1 LDB2 CCNB2 CLEC14A KIF2C AURKB RASIP1 KIF11

Column: pone.0057886.s012.xls-Sheet1-Unnamed_8
Genes (171): ASXL2 MAK HRH4 CENPA RNF111 EPAS1 PDGFB CARNMT1 ATAD3B GPATCH11 UBR1 KCNAB3 PIMREG SNRNP70 BBOX1 ZNF276 MAPK8IP3 RAPGEF6 DSG3 AP1G2 NAT8 WDR27 NBEAL1 EDNRB DEPDC1 ENGASE KDR PIWIL2 DSC1 PCDH11X BUB1B BCL6B IHO1 PLVAP RC3H2 CCNL2 MKI67 SLC30A4 DPP8 TIE1 ZIM3 LENG8 CCM2L CDKL5 ATE1 CDH13 RRM2 INSR CHST6 RIF1 YJEFN3 PIAS1 MPP4 MYCT1 MAST1 BUB1 LPO AIPL1 CDK5RAP3 PDZK1 ROBO4 GTF2A1 GIPC3 TTLL3 NPIPB3 TAF1C FAM193B STRN SLC14A2 NOTCH4 ZNF692 PECAM1 CCDC57 SHCBP1 PTCRA HIPK3 JMJD7-PLA2G4B ACVRL1 SLC26A8 PAFAH1B2 MYO9A ERCC6L CHMP1B IAPP FMO1 ERG PABPC1L FCAR KLHL17 VWF AGER SLC4A8 KAT2A TINCR CDC25C ARHGEF15 WDR97 RAPGEF5 GTF3C4 DNHD1 CDCA3 DDC TMEM236 PRKAR2A MAN2A1 PCDH12 SUN3 FOXM1 SEC14L3 CSMD3 CENPT CSAD MAP3K2 ATF2 GLYATL1 FGD5 ECSCR CLOCK LUC7L NHLRC2 PIK3CA NLRP12 PBOV1 MARCHF8 LGALS2 LMOD3 SPMIP5 SGO1 GPR37L1 DAND5 NOVA2 USP12 KCNA7 CLASRP DUXA RNF222 TEPSIN OLAH ZFP91 GLYAT IL6ST REST DIPK2B LMBRD2 MMRN2 SYNPO2L MAN1A2 FAM168A GRM7 EXOC6B ST6GALNAC3 NCAPH PRR19 KIF4A FLT4 MYBL2 FAM156A STRC ADGRL4 TEX101 PDGFD PRKCG AGXT2 FLT1 CATSPERD EXD1 IREB2 BRAF PLK1 GPR4 ERCC6L2

Column: pone.0057886.s006.xls-Downregulated_genes_RNA-Seq-TARGET_ID
Caption: for the complete set of genes (20,532), we identified 2493 significant differentially expressed genes (**Table S4**)  Complete list of statistically significant differentially expressed genes (FDR-adjusted p-value (BH) <0.05, FC ≥2) in ccRCC as compared with adjacent non-tumour tissues in US population (TCGA series) – RNA-Sequencing analysis. (XLS)  Click here for additional data file
Genes (1151): CKMT1A EVC CHODL CCDC186 CAB39L NRK DIRAS3 BSND SCN7A SOSTDC1 LTF SNRPN KIT PDE8B PLPP4 FDX1 SLC34A1 SELENBP1 PLA2G4A NR4A3 EPM2A EHF THSD7A MT1M STUM TM7SF2 ZNF385B FAM3B ATP6V0D2 DAO PCP4 MACROH2A2 TFAP2A PRRG1 RASD1 IGF2BP2 OGN KCNJ10 NLRP2 ZMYND12 FABP1 SORT1 PDXK APCDD1L LCN12 CRB2 CTXN3 TBC1D4 CA2 ARG2 NCOA7 MPP7 MISP TNNI1 PRODH2 GALNT17 ETNK2 FXYD4 CLCNKB PXK SLC14A2 MRAP2 TSPAN33 UPP2 GOT1 LAPTM4B GOT2 RSPO3 L1CAM TMEM125 LUM FYB2 APOD MAN1C1 GREM1 STK32A COXFA4 SLC48A1 CDKL1 ATP6V1H BAG1 ATP6V1B1 ENAM LDHB FAHD2B NEBL PROC SLC14A1 TYRO3 NPHS1 ATP6V1G3 TLCD1 TMEM245 LRRC2 CDH1 ARL4D MTURN FRK GPRC5B NCS1 NR4A2 BICDL1 AQP3 NDUFS1 CDO1 WNT9B NHLRC4 PPP1R1B SLC26A4 CLDN19 CROT CNGA1 ARMH4 PRRG2 LCN2 AGMAT LRRN2 SLC4A1 RNF150 CACNA2D3 AK1 SLC4A8 SLC5A3 HRG CSDC2 TMEM52B MYO6 THRB MARVELD2 MTHFD2L SUCNR1 CHN2 SCNN1G OXGR1 EMCN WDFY2 PEBP1 MAP3K15 ATP1A1 SIM1 ESRRG PGAM2 ILDR1 PNMA8A SLC36A2 PRKAR2B SMIM24 CGN CXCL12 TNFRSF11B HIGD1A PKIA ICA1 SHISA2 HDAC11 ADAP1 OVCH2 TCF21 SEMA4A ADH6 CLMP MYO5C HOXB6 SLC22A15 ABTB2 TENT5B AXDND1 SLC16A5 MFAP3L WLS ESRRB ATP6V0A4 PARD3B DENND1B WNT7B PPP2R2B SHISA3 CTSH INSYN1 HEPACAM2 ST3GAL6 MELTF HPD RALBP1 VTCN1 SVOPL ACSM3 ARHGAP8 FMO5 FXYD3 ASS1 MUC15 PLA2R1 FOXA3 FLRT3 HMGCS2 KCNJ12 SLC25A5 PAWR SLC15A2 PIP4K2C WT1 KDF1 GPM6B PPARGC1A VEPH1 FXYD2 GPC3 LSAMP MAGI2 SERPINA5 PHYHD1 CDC50B FRG2C C1orf210 GPD1L DPP6 CR2 KLC3 IGF2 UBE2QL1 ADH1A KCNQ1 MPC1 COL4A6 ADAMTSL2 SFXN5 EPN3 DCAF11 ADAMTSL1 CRIPTO SLC44A4 PKHD1 PRSS8 PCDH1 TTC36 SULT1C2 TRIB1 CHGB GADL1 TRNP1 EPHA1 AP5M1 RNF152 FTCD GNG7 ADGRF1 KRT7 GGH BPHL SLC33A2 FAM169A TMEM213 AP1M2 DDN INPP5J NHSL3 UQCRC1 TREH BDKRB2 MT1G DCDC2 SACK1B NPHS2 FBLN5 SYNGR1 AFMID RASSF8 NOS1 KLHL14 TMEM178A TTR RALGPS1 NEDD4L CALML3 MAMDC2 CBLC HS6ST2 ACOX2 B3GNT8 DNASE1 MYL3 PROX1 PIK3C2G CACNA2D2 RALYL PADI2 CYP4F3 NPM2 CLDN10 IGSF10 DOK7 FAM171A1 CIPC ERP27 GMPR SLPI ASPDH LIPG ZNF208 NNT HIF1A EFHD1 RASSF10 FSTL4 RBP2 CMTM4 TPD52L1 AMBP RPS6KA6 PLG ACAT1 LARS2 CASR MUC1 UCHL1 HUNK HSD11B2 CWH43 GALNT16 MAP6 MCOLN3 TMEM38A DUSP9 AQP1 HSPA2 RDH10 PCCB SCAMP5 RIMBP2 CXADR C16orf89 OCLN PANK1 SNURF PON3 SFTA2 VGLL1 LAMA2 SLC38A3 DUSP15 LNX1 MYH10 LPL PRSS22 FGF7 IDNK TMPRSS4 ACAD8 PLCG2 ATP5F1A UQCRFS1 PTGR1 RAB15 NOS1AP IGFBP2 SCARA3 BRINP3 TCIM ABO RAB25 PCSK1N MFAP4 SLC6A17 ALAD IRX2 NR3C2 COL4A3 PEG3 PCDH9 ENPP6 SLIT2 FBXO2 AGR3 CNTN3 WNK4 MAGI3 CYP26B1 TFCP2L1 RAP1GAP TSPYL4 SLC25A4 CCL11 PLEKHA6 VAT1L FOLR3 AKR7A3 SEMA6D ITGB6 MAPK8IP1 ATRNL1 LAD1 TMEM61 STOX1 CDKN1C ANXA3 SERPINA4 EMX1 MYO10 FAM167A BRCC3 SRGAP3 ERMP1 FAM180A SCTR RASSF9 NAPEPLD PROZ PCYT2 SLC7A8 MAPK10 C1orf226 TYRP1 KIF13B CADPS2 PLA2G4F CYP4F2 TRAM1L1 HOXD11 GJB1 FREM1 ADAMTS16 PAH MOB1B CFAP95 OAT PLPPR1 RGN FAM107A KLHL3 SLC16A10 TMEM116 PACRG SYNE2 TMEM174 ACSL6 RAPGEF3 CPVL ODAM PVALB ARHGEF38 DCN ACSF2 UXS1 STRA6 PSCA NAP1L3 ATP9A LAMC3 SRARP F3 CDS1 PTPRO HMGN5 BTG2 SLC22A8 SPTBN2 PRR35 SLC12A3 FGFR2 CYP39A1 SLC2A12 GAL3ST3 MT1X GPX2 CLDN14 CTNNAL1 SCN2A TUBB2A CYP17A1 LIPH LRRC19 PRELP SYP CHD3 KL SYT17 ANK3 CR1 IGSF11 GPC5 PRKD1 SYT1 OLFM4 SLC16A2 GCAT CASZ1 DDX25 ST14 SLC22A12 RANBP3L PTGER1 GGT6 TBC1D9 HOXA7 UGT8 GPM6A TSPAN8 CCDC8 NUDT4 SELE REC8 TEK BMPR1B SCRN1 CRTAC1 TSPAN1 PLEKHG3 DOC2B SPX SCPEP1 ANGPTL1 BCL2L10 SLC34A3 PPL PAX8 DES BDKRB1 CNKSR1 LARGE2 SUCLG2 KCNJ15 CCDC160 ACSL4 ABAT PCK1 KLK7 ADRA2C ST6GALNAC2 SVIP KCNJ1 TMEM86A PPM1K AFAP1L2 PPM1H EXOSC7 AVPR2 SLC16A12 SLC4A9 SLC7A13 USP53 PDGFRA LMO7 CAT CADM4 PDHB CLCN5 BMERB1 ARHGAP24 AMPH AMFR SLC22A6 MCCD1 FBLN1 SLC19A2 SAMD12 NELL1 TMC4 UQCRH OVOL2 GNAI1 MYH14 NXPH2 SLC13A2 CLDN11 ADGRF3 KCNIP1 CYS1 PARD6A DBT HOMER2 BEX5 SCNN1B PIPOX FAM151A ATP6V1A SLC30A2 PDZRN3 ADGRV1 C3orf52 CAND2 BEX1 SIX4 CORO2B CGNL1 UGT3A1 TCEAL2 FREM2 PFN2 WFDC2 CYP24A1 NINL CRABP1 ALDH1A2 ERBB2 FGF9 EVPL GRB14 MT1H ZNF44 DACH1 SREBF2 ANKRD2 MIOX TMEM25 CYFIP2 NUAK2 SCGB2A1 MFHAS1 RHOBTB3 DACT2 B4GALNT3 RAMP1 ANO5 GCNT4 SFXN2 CPAMD8 PDP2 NR1I3 GLRX5 GRAMD1C PRR15L SLC5A2 BCAM DSP CEL OGDHL PDE1A TMEM50B CENPV ABCB1 SLC12A1 C2orf15 MRPL33 SGPP1 CLSTN2 SLC9A3 ESRP1 SCD5 FBP1 KLK1 SLC43A1 MATN2 HS6ST1 SLC25A29 RASL11B PTGER3 CKMT2 PAQR5 FOXI2 DEGS2 AGXT PAPPA KLK6 COL14A1 IYD BEX2 LPAR1 HOXD3 ACY1 RAC3 ABCA6 PNP ADHFE1 MRPS6 ZDHHC2 VDR CYP27B1 PPP1R36 SCNN1A ITM2C TNNC1 MT1F HOGA1 PRDM16 RERGL ENTPD3 PTPN3 GABARAPL1 REEP6 SORD GPRC5A STAP1 DPT RAB11FIP4 PSAT1 ZNF331 AKAP3 KLF5 DIRAS1 MAB21L4 CKB GATA3 PRMT6 CTH S100A14 CKMT1B NFASC AKR1C1 RHCG MAN1A1 SUSD4 MSI2 PRLR CCNI2 KCNJ16 HADH ANK2 ADGRL1 CCSER1 GDF15 PCK2 IRF2BPL PRR15 SPTB PGM5 HOXB9 ACOT12 EPCIP C1orf116 PEPD EGF ABHD14A GAS1 TMEM72 CCNP ADH1C KLHL13 DHRS11 NR0B2 SLC9A2 PRR5-ARHGAP8 SLC9A4 KNG1 ASPNAT B4GALNT2 PLAU TSPAN6 TMPRSS2 NPY5R MAL OVOL1 SLC52A3 KRT19 HYKK CDH3 AQP7 RNF180 SIM2 SEMA3G QPRT GLDC DMKN ST3GAL4 SLC47A2 NDNF TBX3 AK3 H2BC21 DEPTOR LTBP4 LGI2 PPP1R1A GABRA2 TSPAN7 HSPB6 SOWAHA MECOM SYNJ2BP BMP6 THSD4 LDLR ITPR2 LRRC43 TRIM2 HIBCH ABTB3 ATP6V0E2 GLRB EPB41L5 LAMC2 TMEM207 VWA2 CALCA RBM11 SHROOM3 ABCA8 PLXNB1 SYNE4 AKIRIN1 CHL1 FRAS1 CHRDL1 PLAT MAL2 COL26A1 GRIP1 ATP8B1 CA10 SLC38A11 PTGFR SLC25A33 UNC13C GALNT3 SLC6A19 DNASE1L3 TLE2 AJAP1 CRHBP FOXC1 EPCAM SLC38A4 CYP2B6 AQP2 MYO3B MFSD6L BCKDHB PIP5K1B PTGES ATF3 MOXD1 SACK1F ECRG4 ALDH1B1 CYP1B1 LIX1 ALDH1A3 CRABP2 FAM222A DIO1 LYNX1 SLC16A7 SDR42E1 STK33 COL9A2 CD82 PLIN5 TGFBR3 MBOAT2 SIGIRR PLXNA4 ISLR USP2 GRM1 BLNK PRSS35 SEMA3B PLS3 STAC2 SGK2 HAO2 C5 DCXR NTN4 GCGR SOST FOXI1 ALDOB G6PC1 CDH16 GRHL2 ANKRD9 ADAMTS15 COL4A4 PROM2 MAPK4 ALDH4A1 HOXB8 CAPN6 RAP1GAP2 IRF6 SSC4D NTRK2 TSPYL5 SVEP1 ATP12A BTC OXCT1 DTX1 TOX3 MAP9 ADH1B DNER LMO3 KCNE1 HOXB3 IL33R CHAC1 ADTRP CAPS LYPD6B NPY1R EPHX2 PTH1R PALM3 DUSP26 EEIG1 TACSTD2 TNNT2 LLGL2 SLC13A3 MTMR10 NR4A1 GPR155 SLC60A1 FRY PLLP FOXJ1 CTDSPL PROM1 IL17RE SLC22A7 WNK1 MPPED2 FAM184A CLDN8 ERBB4 FLRT1 ABHD17C SLC22A13 CLIC5 NAP1L2 CLUL1 S100A2 MRO MARVELD3 MMP7 HOMER1 SYT7 PALM SUCLG1 GPHN ANXA9 NICN1 DPEP1 CLCNKA APOO PI16 CYP51A1 CCN2 ECHS1 RIPPLY1 ATP1B1 ZHX3 SACM1L PAK6 CTSV TJP3 GGACT BSPRY NTNG1 CALB1 SUSD1 CARMIL1 AREL1 DNM3 ESRP2 IGFBP5 KLF15 GAS2 ARNT2 PALS1 SLC4A11 NAALADL2 MACROD1 GSTO2 PLCXD3 EPS8L1 WDR72 PLCL1 LDHD KLRG2 H1-0 SDC1 PAPPA2 SCIN HSPB7 WASF3 TWSG1 SLC29A2 CFAP221 HACD3 TRPV6 MT1E RGL3 SH3GL2 METRNL DYNLL2 GK LURAP1 UGT2A1 GATM SLC27A4 SH2D4A FECH PRKCQ NPNT AMT HPGD GABRP TAGLN3 ACAA1 HOXD8 EYA4 PRKCA IRX1 DEFB1 SYTL4 ALS2CL ADK MXRA5 AIF1L AUH MUC20 OXNAD1 COL4A5 PCCA PDHA1 ALDH1L1 COBL VAV3 ABCA4 F11 SFRP1 KCNMB2 GRB7 AZGP1 HOXD10 MYORG PTGDS SLC25A25 CA8 SLC20A2 C7 XPNPEP2 SOD3 SORCS2 GATA2 SLC22A3 CYP4A11 CA4 NHSL1 FAM81A CCDC181 PELI2 ALDH6A1 UMOD NECTIN4 SLC39A4 GRIK5 CCBE1 DAAM1 GAD1 HYAL1 MEST BMP7 CLDN7 GSTM3 PBX1 LONRF2 SLC4A3 TMEM164 HPCAL4 FA2H C1QTNF7 PHGDH FRMD7 CCDC13 NUDT10 C11orf52 EPB41L4B VWA7 SLC25A35 ALX1 RNF43 LHX1 HSD11B1 CLMN TFAP2B ANGPTL3 TUBB2B ELF5 MRGPRF BIK KCNJ13 TMEM45B C14orf132 PFKFB2 CDKL2 CCL21 NAPSA INS-IGF2 APEH NIPAL1 ST6GAL1 KITLG PAQR7 ACOT11 PLEKHB1 KCNK13 ENOX1 ITLN1 SULT2B1 AK7 RDH11 CADM1 GP2 MPP2 CRYAA FMN2 HOXB5 PIGR SCGB1D2 FGF1 SMTNL2 ACADM SPINK1 ALB RIC3 CPN2 PRSS3 ASAP3 COBLL1 RHBG NDRG2 LYPD6 AFM CLDN16 NAV2 FER1L6 JMY ERICH4 PARM1 RBP4 SLC26A7 MTTP AGR2 ACP3 ACADSB BDH1 AQP6 CNTN1 ZNF503 DMRT2 KCTD1 HOXA11 MYOZ1 UST CLNK ATP2C2 PTPN13
